Source: Rummagene, which extracts columns of genes from supplementary tables. Genes are given as human symbols even where the study used another organism, and not in the table's order.

Genes (753): S100B TMEM14B FAM171A1 PSMB5 LIME1 HSPA9 NDUFV3 INTS8 UBE2L3 DCAF17 UBE2K APEH MRPL12 RPS18 TRIM15 C21orf58 NDUFC2 OSGEP OAZ2 SCGN TAB2 IFNGR2 EIF4E GINS2 NT5DC2 BTNL2 TXNDC11 NUP88 ATP5MJ IPMK CSNK2B HOXB2 CADM4 MCCD1 TNFRSF13C NAPA POM121L2 RSPH14 RNF167 CAPZA1 ZNF774 MYRF A4GALT CASP8 TMEM50B WDR4 CEBPZOS FAM111B NUP42 ZFP36L2 MTFR1 SLC22A24 PET117 DESI1 TMED8 OR10C1 IL33R XRCC1 KIFC1 ARHGEF7 POU5F1 TSEN2 CTSW SLC39A11 UBN1 DBI VARS1 LY6G6F DCAF13 SLC17A2 NXPE1 HLA-DRB1 METTL8 HLA-G APOBEC3H AGPAT1 DERL2 SEPTIN2 HPS1 CLNK PRR3 CTSB PRMT7 SNX2 SYCE3 GGA3 GPR146 TENM3 NEU1 ITGAE PLEKHG2 KPTN DDR1 LPCAT1 SNU13 C17orf100 SPATA33 RBM17 CD40 TAF1C OVOL1 MZF1 OR5B3 KIAA1614 CELA2A H1-6 CALM3 AHRR GALK1 AP3S2 PRRT1 OR56B1 SAA1 TOB2 MFHAS1 CDSN ZBTB9 BLK ARL17B KLC1 TRA2A FKBPL KANSL1 IL40 HSPA1A CYBRD1 RING1 D2HGDH PLEK ANKRD53 CELA2B HLA-C CDKN1B TP63 ZNF276 HFE INPP1 XRCC3 HLA-DRA WNT9B IKZF3 GNG10 APRT AMD1 PEX6 KDELR3 SCGB1D1 LST1 CNR2 CC2D2B PIF1 BMF ZFP36L1 LYZ TUBA3D GATAD2B BRD2 YBEY MFSD6 IL3 OR5B12 B4GALT1 ACBD6 KNTC1 H4C6 ZNF322 ITPA PARK7 ST7L ZSCAN16 ALG8 HGS GNG5 PRR18 ATF6B UQCR10 PRM3 ZGPAT PDHB TULP2 LCE3D OR5B17 DMC1 LPXN CD164 MAP6 NDUFV2 C9orf40 NAA40 PRM1 TMEM179 CENPO RFTN1 RNF4 IQGAP1 LILRB3 TNF HLA-DMB KANK1 NUPR1 PRRC2A TAP2 GPR183 PSG1 SLC25A34 DKKL1 PLEKHG6 ATP5PB SCARB2 EPN3 SHPK GPSM3 COL11A2 ECSCR OAZ1 SLC15A4 STX6 DENND4B IP6K3 AP5B1 THRSP SKIC2 PSORS1C1 IFT70A CLK2 STK31 MICB CAMTA2 ACO2 RSBN1 NUP62 CD37 CD151 TMEM258 LY6G6D PPIL6 OR12D2 RHOC HECW2 PPL HLA-DQA2 B4GALNT4 ZNF300 IPO4 SLC25A32 CALD1 LAMC1 RGS12 ALG6 WNT2B POR CPD ICOSLG VPS52 PASK MIF4GD SNX1 HLA-A RRP12 GRK2 SIRAL2 MEAK7 DEFB136 TMEM120A WDR77 ZC3H7B SFTA2 SLC39A7 KHDC4 NOL6 CORO7 VAT1L TUBB RXRB MTG2 PPP1R11 RNGTT LY86 CLMB EEF1D TRMT61A KLHL7 CCHCR1 ZNF292 CYTH3 TAP1 HLA-DOB CXCL5 TRMT6 VARS2 LY6G5B HLA-DQA1 TNP2 TGM7 MROH5 TMEM250 DSC2 ZNF324 MAVS ELANE FAM241A HLA-DOA SERF2 ZNF428 DPH1 UQCC2 USP36 RNF186 YPEL4 FOCAD YEATS4 CXCL11 SLFN5 CCDC137 FAAP100 TFCP2 FANCA DDX56 MLEC IL18RAP GGPS1 DIP2A ARL16 DPEP3 CLC QPCT PINX1 RBM4 PPP3R1 ANKRD61 POLR3H THOC5 SHISA8 ZNF541 ZNF446 TUBA1B FAM111A PSORS1C2 TCF19 GHRL SPAG7 PNMT KLF17 JOSD1 CATSPERT FIGNL1 PPT2 N4BP2 FZD5 UMPS PRM2 ZNF140 TRIM14 ENTPD1 SMIM45 SUN2 TSBP1 TMED4 MUC21 DDAH2 SMIM40 CUL2 ZNF605 MAP3K14 MCM3AP C1orf122 CTLA4 SF3A3 TWSG1 BAG6 ENO3 BTN3A2 EGFL8 TNFSF15 PSMD13 IER5 DXO TNXB HNF4A EP400 LTBR ODF1 NCOR2 DNAAF10 GPANK1 CCNYL1 SLC17A4 NFKBIL1 ZFP91 PSMA6 XRCC6 LPIN2 B3GNT2 TTLL12 CCDC88B SREBF2 AIF1 WDR18 DEFB135 CRACR2B HLA-F MVD SRP54 SLC17A1 UMOD CYP21A2 MAGI2 CCDC71 ZNF697 ZFYVE21 H2BC9 BAG5 BAK1 ARFGAP3 LY6E MRPL34 HLA-DRB5 ABHD12 DNAJC4 KLF18 SLCO4A1 CNTF MSH5 PRKD3 DDX17 TAPBPL C16orf90 TEAD2 PRDM8 TSNAXIP1 MARK3 CKB DDC ACSF2 RBM14 HLA-DQB2 SUOX VAC14 KCTD21 GSE1 IRGQ RPRML RPS26 SRRM5 TUBA1A GPATCH2L NR1H3 TIAM2 STK17B SMPD3 IGLL5 IQCB1 KLK4 CARD8 ARMC1 INCA1 PLAAT3 MR1 SULT4A1 GOSR2 CHAD RSPH1 TCN2 SPTBN2 LIAT1 ANKRD16 HYDIN GOLGA3 TLR6 ZNF10 YWHAG ATF6 RTEL1 PHLDB1 DEAF1 RPS9 NEU4 TEF ZBTB12 MTERF4 COG6 MICA B3GALT4 IFITM1 OXCT2 PGPEP1 ZNF816 SOCS1 NETO1 ZBTB22 RNF39 RAB5B PSMB9 ZNF268 PACSIN2 FKBP2 TMEM259 PLA2G15 AIMP2 GTF2H4 CUTA AGBL3 C14orf180 PLEKHM1 HEMGN TTLL1 NPTXR ZC3H12D HPS5 PTGIR TSPO ZNF438 AMZ1 CLEC2D UBLCP1 IL23A PXK CSDC2 HLA-DPB1 RAET1G TPM3 SLAMF8 MERTK C1QBP NCR3 MACROD1 TRIM40 B3GALNT2 TNFAIP2 H6PD HLA-DPA1 DGKE NARF ALDH16A1 PHF5A ABHD16A CNRIP1 H2AC7 ILDR1 ARPIN TRAPPC13 ZDHHC11B ASAP2 H3C7 DDI2 PPP1R14B RPTOR KPNA1 ART4 SNAPC4 ORMDL3 SDAD1 ADAMTS7 SCG3 HASPIN HUNK ATP5MGL DEXI SNX29 SLC27A5 TBCE GSDMB CCDC40 UBE2M CRELD2 STX2 ZMIZ2 DNAJA1 IKZF1 TMIGD3 FHL3 ERAP2 SRF AGER NUP85 LTA LY6G5C LRRC3C PIMREG GRB7 SNX32 CDCA7L FERMT3 RNF166 IL10 STAB1 DTHD1 PINLYP ARFRP1 MICAL1 DEFB134 OR6J1 SLC17A3 GLYATL1B PCNX3 PDS5A SRSF10 SFT2D1 SNN LIPI NDUFS6 VDAC1 ERVH48-1 MUCL3 MANBA SPATA20 CCNA2 TRPC3 USP3 AP1AR GNA12 CCDC175 OR5B21 KIFBP C2orf42 CUX1 LNPEP MYL12A ZCCHC10 MOV10 DDX39B ANXA6 TNPO3 PBX2 AKIRIN1 SCT POLR2L ADCY3 ZBTB46 PCNT SUMO4 IDI1 CDK5RAP3 SMIM8 HLA-DQB3 MAMSTR CIAO2A HIF3A CYTH1 HEXD ZNF891 KLK15 ZPBP2 SIX1 TNFAIP8 MYO5C PNPLA2 RP1L1 FUZ HSPA1B UST SLC15A2 HLA-B NQO2 GPLD1 STIP1 MST1 CASP9 RNF5 TIFA GATD3 ZNF638 FAM209B SSC4D WBP2NL ABT1 MDH2 COX8A HSPA4 PSMB8 LSM2 MAK SYNGAP1 RPF1 OTUB1 C2 CLIC1 GLTPD2 NELFE NAPSA NOTCH2 SLC17A5 HSD3B7 DRD5 LCAT ZNF500 KLRC2 NDUFS5 SLC7A6 RIMS2 PFN1 PARP15 HOXA13 NEMP2 MADD FCRLA SERPINB2 RAB3A DTX3L TRAF6 PGAP6 MIX23 PEAK3 UPK3A UBAC2 HMGCL DPEP2 PRXL2B EXOSC9 DRAM1 NCR2 NOTCH4 ZNHIT6 PRMT2 APOBEC3C DSE SLC4A11 NUDT22 PDE11A RGL2 GSDMD PPIL4 KLRC3 HLA-DQB1 NACAD CABP7 HLA-DMA DNAAF8 GTF2H1 HOXB1 CENPM PHF1 SNCG HGFAC PLEKHO2 EIF2S3B ITGB3BP SPTLC2 TNFRSF6B C6orf15 VEGFB SCRIB GNB5 DPH3 TBC1D20 RPAP3 WDR91 PTRHD1 MAPT CARMIL2 ARL17A NCK2 CCN1
Column: mmc2.xlsx-Table_S2_emSeqs-Unnamed_31

Genes (62): BANK1 LYST SPATS1 WDFY4 FCGR2A PTPN22 CSK DRAM1 SLC15A4 C2 ZNF184 TNFSF4 IL10 RAD51B RNF114 IRF8 HLA-DQA1 NCF2 IKZF3 ITGAM CREBL2 AFF1 PXK CLEC16A TNFAIP3 IRF5 CTLA4 GPR19 HLA-DQB1 CDKN1B TET3 IFIH1 IKZF1 IKZF2 HLA-DRB1 BLTP3A RASGRP3 RNASEH2C IRF7 TNIP1 ATXN2 ARID5B RASGRP1 TYK2 BLK ETS1 IL12A PRDM1 SPRED2 CD44 ELF1 PSORS1C1 CD80 SLC44A4 SH2B3 EDEM3 PLD2 STAT4 TNXB HLA-DQA2 UBE2L3 JAZF1
Column: mmc2.xlsx-Table_S2_emSeqs-Unnamed_32

Genes (225): IL1A RAD51B LTA DGKQ MICB FRMD4B EXTL2 HENMT1 IL17REL DPP4 CENPW NKX2-3 UBASH3A TNIP1 HLA-DQB1 IFIH1 NFIA TEC ITGAL IL2 DAP TLE3 C1QBP FUT2 HLA-B MLANA IL27 NR5A2 IL2RA PADI4 CD28 FBXL19 IL7R STAT3 LAMB1 PLEK RBPJ SMG7 LMO7 ARID5B SPATA2 MALT1 REL CD6 RORC CENPU TREH SLC39A11 IRF8 LBH IL13 ANKRD55 NOS2 TYK2 TBKBP1 IL22RA2 MST1 INS RUNX3 CCR5 CAMK2G OTUD3 TOB2 CARD9 EXOC3 RMI2 CDK5RAP2 ANO6 MERTK IFNGR2 CD8A COBL CALM3 TYR PRM1 MAPK1 SMAD3 WDFY4 CTLA4 PRDX5 RGS1 CD44 PSORS1C1 AHI1 NOTCH2 IKZF1 IKZF4 IQGAP1 B3GNT2 AHR TNFRSF11A PPIL4 LCE3D CCR4 ERAP1 GPR35 NFKBIE PLD4 IRF5 TNFRSF1A COG6 ERBB3 DEXI GZMB IL23R CDK2 PTGER4 CD58 PRKCQ HLA-DRB1 SMIM20 FAM114A2 PXK CD226 GRHL2 GATA3 REV3L HLA-DQA1 DKKL1 CARD6 CUX2 CDK6 PSMG1 MC1R IL12B RUNX1 IL2RB RIGI HLA-C GLIS3 RNASEL TRAF3IP2 TP63 TNFRSF9 RTKN2 OLIG3 ORMDL3 ICOSLG CCR1 TNFSF14 RERE GPR65 CLEC16A AFF3 CSF2 ANXA3 PUS1 ETS1 KIF21B SH2B3 ZFP36L1 SOCS1 LPP CXCR5 CCL21 CD4 ABO IL1R2 CD69 MANBA IKZF3 BLK FCGR2A NAB1 THADA CD2 STAT4 CTSH MYC NFKBIZ TAGAP CCR6 CEP57 HLA-DRA CYP24A1 CD86 ZNF438 ATG5 RASGRP1 KIF1B TSHR SFTPD EVI5 JAZF1 CBLB EOMES TXNDC11 SLA BATF MED1 CASTOR1 TPD52 C1QTNF6 NOTCH4 PLCL2 CLNK CLEC2D KLF4 BACH2 HHEX PRKCH CCNY ELMO1 TRAF1 CD247 ZMIZ1 SYNGR1 LRRC7 TNFAIP3 PTPN22 SLAMF6 TCF7 ACOXL CALHM6 IRF4 GRB7 MPV17L2 SPRED2 PTPN2 IQCB1 FCRL3 GTF2I MMEL1 CASP7 CD83
Column: mmc2.xlsx-Table_S2_emSeqs-Unnamed_35

Genes (929): ZC3H12D LARGE1 NCF2 RBM33 CTTNBP2NL NEU4 DCPS CLEC16A KCNN4 ARSB DMXL1 LPXN SP100 IKZF3 BCL2L14 KASH5 STK31 MICAL2 CFLAR MBTPS1 TBCE PPP1R11 C4A PLEKHA4 POU5F1 C21orf58 SLC44A4 DGKE MYH10 ZCCHC7 CLEC2D DNAH11 CCDC91 HKDC1 RAPGEF5 EXOSC1 TMEM63C TSPAN1 IQGAP1 DHTKD1 UQCC5 NMRK1 HLA-DPA1 ADAMTS12 LLGL2 LAMA5 DNM3 SLFN5 OSBPL3 ARHGAP26 HLA-A ETF1 VAC14 FAM167A CAPN15 NAPSA BIK UCK2 NAPA SAMD3 ANO7 ERI1 RPS27L PDCD1LG2 C16orf46 ENTREP2 RMI2 GSE1 RBM14 STAT4 CHST3 FANCA PIEZO1 ARHGAP22 INKA2 RIMS2 RHOF MBTD1 SCIMP ZNF268 SESTD1 C12orf42 CHLSN OAS1 KPNA1 PARK7 DOCK10 TNXB CYTH3 RAB11FIP3 FDFT1 CDSN SLC15A4 AGPAT3 RPTOR NDUFA6 LRRK1 LHFPL2 UBE2L3 MOV10 TGM5 ELMO1 ITGB1BP1 EPHA10 JADE2 CLIC6 PAX8 CIZ1 ATAT1 C6orf163 KLRK1 LMBR1 GPR35 CAMK1D SLC17A2 PIP5K1C A4GALT NDUFV3 SLC1A1 NARF KIAA0319 LPIN2 SLC23A2 RASSF2 LSS PTK7 NEU1 PBX2 ARMC1 ERICH1 SERPINF1 PRKCE XKR6 ART3 UBOX5 SYNGAP1 CSDC2 ADAMTSL3 TAP2 SMPD3 MTA3 OTUB1 AMD1 MYH11 SLC7A7 CLASP1 TMEM179 PKD1L2 PIEZO2 NAA25 KDM4C FSCN2 FAM227A OAZ1 AK3 MUCL3 RPA3 DIP2A BCAT1 SH3TC1 QTGAL GLDC TNFSF15 LIAT1 CARNMT1 GATA4 ANKH CORO2A TMEM50B PCNT BTN3A2 MUC22 CDK6 ZBTB1 SNED1 RSU1 MCOLN2 GDI2 DTNB DNAJC4 TPGS1 UNK PHF19 SPART PHF5A ARHGAP27 ILDR1 TUBA1B SAE1 WDR82 STAT3 ASCC2 CTSB TNPO3 SLC17A3 RBM4 CMC2 SRBD1 CFB EGFL8 ADK ELP3 GATD3 PLXNC1 RABEP1 RMDN2 ARMH1 FAM111A UMAD1 GFOD1 LITAF GSTM4 LIAS LYST CACNA1G IL10 PACSIN2 CTNNBIP1 TTC3 ILRUN TNIP2 BKGD VARS1 ITGAE PRORP PPT2 SIRAL2 FCRLA TRAM2 ANKRD10 DNAAF1 PSMB9 APBB1IP TRAPPC13 OVGP1 GALM CREB5 B4GALT1 PKHD1L1 ZNF575 EXOC3 PINX1 ZNF578 SLC17A5 CASR DAO LRRC23 FRMD4A DEAF1 MTHFD1 PLEC HPS5 THEM6 COG6 SMU1 TARBP1 ABCC4 ANKRD55 INPP5B TTC39B ZNF10 C14orf93 SLC12A8 MICA DNAJC16 LYPD5 SERPINE2 CD40 B4GALT4 SPTBN1 TNFAIP3 SYNGR1 VAV3 ZNF446 INPP1 CARD9 PLA2G6 ZNF638 USP4 PLEKHA7 CAPN11 TPD52 WDR4 GNG5 IKZF1 ALG8 RCAN1 PDS5A ADAM30 FBXO10 PASK SFT2D1 CDC37 CENPN OSGEP CCR6 ALG12 HLA-DQA2 BMP8A TMEM53 UBASH3A YBEY TRIM14 ADCY3 CYTH1 NT5DC2 JAK2 OXNAD1 RAP1A SHPK RTF1 RRP12 CSNK2B KIAA0513 BAHCC1 ZNF568 NR1D1 DST NPLOC4 GSK3B OVOL1 HLA-DRB1 SRRM3 MARK3 NDUFAF6 KNTC1 LY6G6C HDLBP CDH4 UBAP2L AXIN1 ENPP7 SUN2 RRP1 BTNL2 ZGPAT FHAD1 RSPH1 FSTL4 RASGRP3 ZNF276 UBAC2 TMEM120B DTX3L XYLT1 PDIA6 VRK1 TBC1D4 WHR1 ITPR3 CTHRC1 UBE2E3 SGK1 GTPBP1 BTBD1 EPS8L2 ZC3H3 UTP25 SNX29 GOLGA3 N4BP1 RFTN1 SLC17A1 VARS2 AKAP13 NFKBIL1 TBC1D22A GNG7 CARS2 RALB SEC11C MICB SNX10 PRSS51 BLTP3A VPS13C CHST12 SPIRE2 ESRP1 SV2C SP140 SSH1 FADS2 P2RX7 GRIN2D ODF1 NUP42 MINDY4 DDX39B PTPRA NDUFS6 GPR19 CCS CTNNA2 CSNK1G1 TRIM5 PXK PCLAF METTL8 HLA-B CASS4 PDE8A CIAO2A ITGB3 KANSL1 PNOC NAA40 EAF2 RNF157 AHRR SH3RF3 ABHD16A PIK3R6 TPM3 SPMIP3 GAL3ST2 DOT1L GCNT2 ATF6 SLAIN2 CNTNAP2 BAG6 HECW2 ALG6 ZDHHC7 RNGTT MYO5A SLC25A19 CCDC40 WARS1 PPP1R13B CENPM APOBEC3H TUBB6 MRPL36 PPIL6 KIFC1 RHOC CHI3L2 ANKRD16 MTERF4 AP1AR PSORS1C1 MEAK7 WDSUB1 ALDH18A1 NCALD CTSH ANKRD33B ZNF292 PHLDB1 LIPI MCCD1 FAM3C TEC CDKN1B IQSEC1 DNAH1 BACH2 PNO1 FAM241A TLR10 MREG WWOX DNMT3A CYBC1 IL4I1 INTS8 CFAP97 MYCBPAP ZNF500 LRRK2 KLC1 DDX56 PTRHD1 MR1 CD37 EIF2AK1 SFTA2 PARP9 ACCS SPATA2 ZDHHC11 SRSF7 MACF1 SKAP1 TGFBR3 ANKRD12 LMO7 IHO1 CCDC175 PLEK CMIP BICD2 JKAMP PYROXD2 BTD PPP3R1 SPATA1 ZDHHC11B RNH1 EML4 WDR91 APTX HGS PARVB PPIL4 DMXL2 PREX1 HLA-DPB1 ZBTB17 TMEM51 HLA-DQB1 UNC45A ENTPD1 GIT1 MRPS7 PLAAT3 SRSF12 ANKRD11 RNF5 CPEB4 DNAJB6 TRAPPC10 MFSD6 OR6J1 MAVS CC2D2B SHISA8 CLDN10 TANGO6 IER5 DDO INCA1 SPINT2 CHFR ACBD5 ASCC1 KCNA2 MAK MAP3K14 ARHGAP31 ANHX ANKLE2 HFE BCAS1 ZDHHC14 TMEM120A NOTCH4 SCGB1D1 NLN HLA-DQB2 KCTD1 ALDH16A1 TBC1D20 NFKB1 DOK7 PYGB WDR1 DPH3 PTPN4 HSPA4 CAMTA2 CSTPP1 KAT14 RBFOX3 SNX25 PSORS1C2 RIPOR2 RPF1 NEIL2 KLF17 SSC4D ACSF3 C2 SGSM2 TBXAS1 GTF3C6 GCH1 GMCL2 TCN2 PCED1B WDR18 SLC2A9 GCSH CYB5R3 PEAK3 PDSS1 MCM3AP TRA2A SLC37A1 TNFSF12 NR1H3 SPTLC2 DAPK1 JAZF1 ACSF2 BRD2 IFNGR2 ABT1 TEX261 GGA3 NEK6 USP48 SNN DPYS STK17B CNDP2 CASP7 EXOC2 DDC AMPH FKBP2 GPAT4 PPP1R7 VAV2 ATP6V1G2 POFUT2 DNAH7 DDI2 CDK5RAP3 MTG2 ICOSLG ADAMTS7 RBM47 CAPZB GPHN TEAD2 RASGEF1A SLC17A4 PHF1 KIAA1217 GALNT2 ARL17A CD151 SH2B2 SNU13 EFCAB7 ZNF322 ZNF300 MSH6 NR1H2 TIFA ZFYVE21 ACO2 SLC25A10 TSHZ1 STPG1 TEF TNIP1 ITGAM TSBP1 TSPAN18 PM20D2 CRPPA ERVH48-1 FAM162A SLC25A32 USP3 DENND1A ARL14EP SNX1 TAB2 LDLRAP1 RPS9 PPP1R14B DAXX USP10 ATF5 TATDN2 SLC66A1 PRRT1 COL24A1 HSPA1A PDE7A CSGALNACT2 GPNMB MYO15B CD244 ITGB3BP NDUFV2 ICA1 PGAP3 CASP9 MACIR GCKR PRMT7 CCR3 SMC1B ZNF155 NPIPB2 ZNF140 PALS2 DNAAF10 SMIM45 PSMB8 TULP2 UST CARD8 DEFB134 GPATCH2L PLCL2 AGER IP6K3 SH3PXD2A STOM TRAF3IP2 DUSP16 TAPBP MTTP DKKL1 LNPEP LPP C1QTNF6 MTFR1 ZBED4 APBB2 ZNF605 SRP54 RAMP1 CDH1 TTLL11 TLR6 POLR3H SLC6A16 MEI1 TOB2 PPFIBP2 CRELD2 SYK HLA-F PLEKHG4B ZNF283 UBN1 SAMSN1 TRAK1 CXCL9 PMS2 DNAAF8 CNST CIMIP7 KCNN3 MTG1 FAM111B CENPO BCL2L15 VAT1L AGO3 NFATC1 SDHA GSDME MKRN2OS ZSCAN31 PGM1 ST7L MYL12A RAD51B SDAD1 HYPK VPS26C MACROD2 SEPTIN2 PPP1R3B PPIE BLK GCC2 PTP4A3 CPVL YPEL4 GRB2 SMIM8 TRIO ERAP2 COL18A1 AKIRIN1 TAP1 AGPAT1 ZFAT PMM1 FMNL2 RAB15 HLA-DRA NIPAL3 ZMIZ1 YEATS4 RBM19 C1orf105 CUX1 ARFGAP3 NADSYN1 ZPBP2 RNF166 AP3S2 NIM1K HYDIN LAMA2 MNT CCHCR1 CBLN3 BAK1 MYO1G CARMIL1 UBE2K TENM3 GATAD2B ADTRP LPCAT1 ATF7IP CFL1 AGMAT PPL GNA12 CPNE7 NIPAL2 CELA2B CHST11 RERE MED24 CREB3L2 NCK2 H4C6 APOBEC3C DLG2 DTD1 IL2RB MADD NOD2 GNB5 SLC22A23 UQCC2 RIC1 USP42 SKIC2 ZFP91 USP36 CYBRD1 COTL1 TIAM2 AP3D1 ARID4B ARHGEF7 PUS10 MLPH GINS2 ARFRP1 OR5V1 ARID1B STOX1 GUCY1A1 WDFY4 MSL1 IQCB1 ARL16 GLT1D1 DDX20 PARP15 C2orf76 C14orf39 GSDMB ANTXR1 ZNF257 CCDC127 KLK1 IL12RB2 SLC18B1 PSMA6 GOSR2 PEX26 DNAI3 RTKN2 NEMP2 PRDM6 TRIM31 TYW1 COL11A2 D2HGDH ADGRD1 GTF2H1 DCAF13 NDFIP1 RAB31 SCARB2 OR5B3 TMPRSS9 HLA-DOA RET CWC27 TCF19 BMP8B ZNF746 HLA-DRB5 NAB1 DNAJA1 ZNF665 PLCG2 RELCH BICD1 PDE11A NUP85 SLC1A4 CD247 KALRN CAMK4 HLA-C RASGRP1 ARGFX HAAO SYNE3 SBNO2 HLA-DQA1 KIRREL3 HLA-G PRM1 CIBAR2 ZNF83 TRPC3 KIAA0930 RAD52 PAX5 DPH1 RPS18 RPL5 KCTD7 TRIM47 MGAT5 PFDN6 GRM8 NDUFS5 ANKRD44
Column: mmc2.xlsx-Table_S5_emVars-Unnamed_32

Genes (309): SDSL LIAT1 GSDMD DKKL1 PPP1R14B SCT NEMP2 FDFT1 WDR25 RGL2 GAA LPXN CASP9 NFKBIL1 LSS TMTC4 ZDHHC13 C5orf15 TAP1 TCF19 GRIN3B ASCC2 FKBPL ATF6 ZC3H3 NSG1 TMA16 TCF7 OR12D2 DEFB136 SOCS1 ZNF665 MAST4 GPR55 ACP2 BTN3A2 MCOLN2 TAP2 PNO1 PLCG2 MOXD1 GEMIN6 CD164 NDUFA12 FUCA1 UTP18 CCHCR1 KLRK1 NCR3 CHFR UQCC2 MICA PRRC2A SND1 MYCBPAP PSMB5 DEFB134 ZNF428 HLA-DRB1 SHISA8 GRHPR GSAP SPCS2 RHBDL2 HLA-DRB3 HLA-DQA1 POLR2E IRF5 HLA-G GLCCI1 NUP205 PSORS1C1 AIF1 BHLHE23 RPA3 NUP62 CENPO CRELD2 TRPV1 DLGAP2 STK33 MUS81 SLC25A10 MKRN2OS TLR10 AMD1 TNFSF13 MYL12A OXNAD1 YBEY PLAU KIAA0930 BRD2 TREH CTHRC1 AP1AR HGS CCDC126 CAMTA2 VPS52 PARP15 NUP210L NELFE ARMH1 CC2D2B ZC2HC1A SLC17A1 ZBTB22 ZNF268 CYTH1 IKZF4 RNASET2 TUBA1A APBB1IP IL19 RHOH ABHD16B MEAK7 HLA-DPA1 STOX1 ARL16 ZNF155 STRA8 ALG8 TNFRSF10B OVCA2 KASH5 HLA-DMB DNAJC16 N4BP1 POU5F1 TMEM80 BIK TLR6 NAPSA XAF1 SORBS1 RBM4 MAFF SLC25A32 OR5B21 WDR46 STPG1 TMEM87B SIRAL2 ERVH48-1 SNX1 CARD8 ALG12 UBASH3A PPM1G APOM MCM9 PLEK SMG9 NCF2 HLA-DOA PRM1 ZSCAN10 TAF1D VEGFB PDHB DPH3 MADCAM1 TLR1 C6orf15 NAA40 MRPL36 VAMP1 GNG5 LIME1 FOS MICB SF3A3 B3GALT4 NT5E DMXL2 ABT1 SRP54 ZKSCAN8 USP1 LBH PACSIN2 TEAD2 ARL14EP SLC7A5 HLA-DPB1 HLA-DQB3 TBC1D7 DTX3L CLP1 HSPA1A SUMO4 DCAF13 P2RX5 HSPG2 FARP2 SLC10A2 HLA-DQB2 ZNF257 ZBTB9 SMG1 EXOSC9 KHNYN ANKRD61 CDK10 KIF1C ZGPAT RPF2 HSPA1L SSH1 KIFC1 XRCC3 CYB5R3 SPATA1 ENPP7 APEX1 ANKLE2 RCAN1 SNX25 AKR7A2 TNFRSF17 TRIM31 METTL21A ATP5MGL PPP1R13B HLA-DQB1 USP3 CNDP2 FBXL22 NT5DC2 SGTB YEATS4 MUC22 ZCCHC7 ART3 PFN1 HLA-E H3C7 LRRC14B ZDHHC16 PSMB8 POLD1 SLC1A4 C4B ZC3H12D PLAAT2 ATP6V1G2 NINJ2 TSBP1 WWOX H2BC9 DPH1 ENO2 MIA DMC1 TXNDC11 HSPA9 DNAJC15 MAP3K2 ERAP1 PRM2 ZNF114 PSG1 GTPBP4 GPANK1 KANSL1 WDR5B GTF2H4 SCGB1D1 HLA-DRA APTX CYBRD1 FLT3LG WDR1 AGPAT1 NFE2L2 STING1 ERBB3 MTFR1 CSDC2 ATF7IP CXCL9 MRPL12 CDSN MED17 CD244 FCRLA DNAI3 HLA-C SEPTIN2 SRSF10 CACNA1G PPT2 MPIG6B CYREN SLC45A1 CENPN APOBEC3D WDR91 DDA1 OR5B17 UBE2M ISM2 NOTCH4 EOMES GCH1 HLA-A POLR3H
Column: mmc2.xlsx-Table_S5_emVars-Unnamed_33

Genes (241): IQGAP1 NFKBIL1 OAZ1 DSE NUP88 C9orf40 PPP1R14B DMC1 HLA-DPB1 PCNT PEAK3 ZNF276 MICA AKIRIN1 TRMT6 ZNF300 C2orf42 IGLL5 SMIM40 LNPEP TRAF6 AIF1 COL11A2 SUOX SNX32 FKBP2 HNF4A OR56B1 ACO2 KLC1 MRPL34 ASAP2 BRD2 GPR183 CENPM STK17B MADD ANKRD53 LYZ MOV10 CCHCR1 TMEM179 TENM3 PLEK COX8A GSDMB AP1AR CD40 MAP6 TTLL1 VAT1L TMEM50B H3C7 SREBF2 HPS5 INPP1 GPR146 SCARB2 PSMA6 DDX56 EIF4E TP63 TEAD2 STK31 CADM4 ZBTB22 TWSG1 PRM1 PACSIN2 FAM209B RNF167 OR6J1 ZNHIT6 IKZF3 TNFRSF13C HLA-B WDR18 MERTK PNMT MACROD1 H6PD GOLGA3 ARFGAP3 IQCB1 CASP9 PBX2 GPSM3 LIPI PINX1 PRMT7 KIAA1614 PSMB9 FOCAD MICB TAP1 DDR1 OXCT2 HFE PSMB8 TSEN2 ANKRD16 PPT2 ZNF500 ATP5MGL HLA-DQB1 HLA-DQA1 OAZ2 UBN1 RFTN1 CUTA STAB1 VDAC1 CCDC40 ALG6 AIMP2 EP400 UQCC2 UBAC2 NUDT22 INCA1 POR NUP85 SEPTIN2 RBM14 RPS9 FAM171A1 OR12D2 ZNF268 DRAM1 LY86 ICOSLG FAM111B GGA3 RNGTT NAA40 USP36 TAF1C MRPL12 RPF1 SERF2 GTF2H4 NDUFV2 ABHD12 C6orf15 CIAO2A NUP42 RPS18 TUBA1A SLC17A3 MZF1 IKZF1 NELFE CNTF UST YEATS4 FAM111A HASPIN YBEY PLEKHM1 LY6G6D OR5B17 SNAPC4 HGS TOB2 TEF DNAAF8 IL10 ARL16 PSORS1C2 POLR2L GNA12 RBM17 LPXN PRRT1 ZNF324 BLK PTGIR DRD5 CDCA7L AGER DTX3L PSG1 FANCA AMZ1 SLAMF8 GATD3 MIF4GD ITGAE ODF1 APOBEC3H CARD8 RNF4 HLA-DPA1 PET117 MFHAS1 H2BC9 PARK7 PPP3R1 C21orf58 TIFA HLA-DRA AMD1 A4GALT BTNL2 SLC17A4 RHOC HLA-DOB TRIM15 GSE1 WDR91 SLFN5 POU5F1 CLC CYTH1 CCDC175 ARPIN HEXD DENND4B CNR2 DDX39B RNF39 MR1 RGL2 ZFP36L1 PLEKHO2 HLA-C MANBA SCGB1D1 CRACR2B HLA-DQA2 HSPA9 PPL TCF19 HLA-G TSPO HLA-DQB2 DXO PRRC2A ALG8 USP3 NCK2
Column: mmc2.xlsx-Table_S5_emVars-Unnamed_34

Genes (21): GPR19 RAD51B TNIP1 WDFY4 IRF8 UBE2L3 RASGRP3 NCF2 LYST BLTP3A HLA-DQB1 RNF114 JAZF1 TNFSF4 ITGAM DRAM1 CDKN1B IRF5 STAT4 BLK IL10
Column: mmc2.xlsx-Table_S5_emVars-Unnamed_35

Genes (58): IL1A GRHL2 IKZF1 SPATA2 CD247 EOMES GPR35 LMO7 LPP IRF8 NKX2-3 TNIP1 TP63 CDK6 IKZF3 ITGAL CALHM6 C1QTNF6 AHR NOTCH2 HLA-C LBH DKKL1 TAGAP NOTCH4 TNFRSF9 CARD9 TEC STAT4 TCF7 HENMT1 ZFP36L1 TNFAIP3 CEP57 CASP7 HLA-B IRF5 TXNDC11 RASGRP1 TLE3 IL2RA MANBA HLA-DRA BLK CD4 RAD51B TRAF3IP2 SMIM20 BACH2 HLA-DRB1 FAM114A2 INS STAT3 ERBB3 ICOSLG CCR6 PLCL2 KLF4
Column: mmc2.xlsx-Table_S5_emVars-Unnamed_38

Paper: PMC10943488 (part 2 of 2)
